Source: Rummagene, which extracts columns of genes from supplementary tables. Genes are given as human symbols even where the study used another organism, and not in the table's order.

Genes (11): F3, MAMLD1, F10, ATP5PF, F8, F5, F2, F11, F9, F12, F7
Column: mmc1.pdf-2-Unnamed_0; mmc2.pdf-12-Unnamed_0

Paper: PMC12410351
